Paper: PMC5918264
Source: Rummagene, which extracts columns of genes from supplementary tables. Genes are given as human symbols even where the study used another organism, and not in the table's order.

Column: mmc2.xlsx-ctl_vs_str_up_in_str_txt-GeneName
Caption: and FSTL3 genes used in subsequent functional studies is indicated in red. See also **Tables S1**  Table S1. List of Upregulated Genes upon Stretch Identified by the RNA-Seq Analysis, Related to Figure 5The table represents fold change of gene expression, significance (p value and FDR), and gene description
Genes (580): ABCD1 ABCF2 ACAT2 ACHE ACLY ACOX3 ACSS2 ACTN4 ACTR5 ACVR1 ADAM19 ADAM9 ADAMTS15 ADGRG6 ADRM1 AEBP1 AEN AHNAK2 AHSA1 AIFM1 AIFM2 AK9 AKAP19 AKAP5 AKIP1 AKR1C1 AKR1C2 AKR1C3 AKT1S1 ALAD ALDH1L2 ALG8 ALS2 AMIGO2 ANK1 ANKRD1 ANKRD13B ANKRD54 ANXA1 AP2S1 AQP1 AQP3 ARAP3 ARG2 ARL4C ARMC7 ARRB1 ATF4 ATG101 ATP1B3 ATP2A3 ATP6V0E1 ATP6V1D AVEN BAX BCCIP BCL2L1 BHLHE40 BICD1 BMP10 BMS1 BOK BRIX1 BTN2A1 BYSL C10orf88 CA8 CAB39L CABLES1 CALD1 CAMSAP2 CAPN2 CARHSP1 CBR1 CC2D1B CCDC142 CCDC3 CCDC90B CCT2 CD151 CD55 CD63 CDC123 CDC42BPA CDC42EP1 CDC42EP4 CDHR1 CDK2AP2 CDKN1A CEBPB CFAP251 CHCHD4 CHMP7 CHPF2 CHST1 CHST15 CHST7 CIAO2B CKB CLCN6 CLIP1 CLP1 CNN1 CNN3 CNST CNTFR COASY CORO1C CPA4 CPNE1 CREB3 CRYAB CSDC2 CSPG5 CSPP1 CSRP1 CSRP2 CSRP3 CTC1 CTF1 CUEDC1 CXCL12 CYB5R1 CYP2R1 DAGLB DAPK3 DCLK3 DDA1 DDIT3 DDX23 DDX39A DES DHCR24 DHCR7 DHX34 DHX38 DHX8 DMAC2 DNAJA1 DNTTIP2 DPP9 DPYSL3 DRP2 DUOXA2 DUSP3 DUSP4 DYNC1LI1 DYNLT1 EBNA1BP2 EBP EDA2R EFHD1 EGF EGLN3 EIF2B4 EIF2S2 EIF6 EMC7 EMP3 ENO2 ENO3 ENPP1 ENTR1 EPHA2 ERVV-2 ESF1 ESYT3 ETV5 FADS2 FAM174C FAM219A FARP1 FAS FASN FASTKD5 FBXO2 FDFT1 FDPS FHL1 FKBP4 FLNA FNDC3B FOSL1 FSCN1 FSD1 FST FSTL3 FTL FZD2 G6PD GADD45A GCLC GDF15 GDI1 GEM GFY GPAT3 GPATCH4 GPC1 GPR137 GPX3 GREP1 GSTO1 GTPBP4 H1-2 H2BC11 H2BC21 H4C8 HAGH HBS1L HDHD3 HEATR1 HECTD3 HES6 HMGCR HMGCS1 HOPX HPS5 HSD17B7 HSP90AA1 HSPB1 HSPB8 HSPH1 HTATIP2 ICE1 ICMT IDI1 IER5 IFRD1 IGF2R IGSF8 IKBIP IL6R ILDR2 ILKAP INA INHA INKA2 INPP1 INPP5K INSIG1 ITGA5 ITPKB ITSN1 JMJD6 JTB JUND KCNC4 KCNK3 KCTD17 KCTD7 KEAP1 KIF5C KIFAP3 KIRREL1 KLC2 KLF7 KLHL11 KLHL4 KMT5A KRABD3 KRT80 LAD1 LARP6 LDHA LDLR LDLRAP1 LEFTY2 LEMD2 LEO1 LETM2 LGALS1 LIPG LMAN2L LONP1 LPIN1 LRP8 LRRC32 LRWD1 LSG1 LTV1 LYNX1 LZTS3 M6PR MADD MAF1 MAFK MAK16 MAP1A MAP1LC3A MAP2 MAP7D1 MAPRE3 MARK3 MASP1 MAZ MBD3 MBD4 MCAM MCOLN1 MDM2 ME1 METTL13 MFN2 MICA MICAL2 MIEN1 MLF2 MLLT11 MMAB MPHOSPH10 MPP3 MRAS MRPS18A MRPS5 MRPS6 MRTFA MSANTD3 MSMO1 MT1X MVD MXRA7 MYO1C MYOZ3 MYRF NAA60 NACAD NANOS1 NAPB NDNF NDUFAF1 NECTIN2 NEU1 NEURL4 NFX1 NGFR NIPAL3 NIPAL4 NOL6 NOP16 NOP2 NPC1 NPLOC4 NPPA NPPB NPTXR NQO1 NR4A3 NSDHL NUDT5 NXN OCRL OLFM2 OPHN1 OPN3 OTUD3 OXCT1 P3H1 P3H2 P4HA1 P4HA2 PAK1IP1 PANX1 PARP6 PARVA PC PCGF1 PCNX4 PCSK7 PDE4A PDLIM3 PEA15 PEF1 PELO PFDN2 PFKFB3 PHLDA3 PI4K2A PITPNM1 PITPNM2 PKIB PKIG PLEKHA1 PLK3 PLOD1 PLOD3 PLS1 PLXND1 PMEPA1 PNPLA3 PNPLA6 POLDIP3 POLG POLH POLR1C POMT2 POPDC1 POR PPM1D PPP1R13L PPP2R5B PPP4R3A PRCC PREP PROSER2 PRPF3 PSMC4 PTCHD4 PTMS PTP4A1 PTPRE PUM3 PVR QSOX2 RAB15 RAB33A RAB3GAP1 RAB3IP RAF1 RAI14 RAP2B RARA RASL11B RASSF2 RBM6 RGS19 RGS2 RGS3 RHBDD3 RIC8A RIPK1 RMC1 RNF10 RNF6 ROCK2 RPN2 RPP25 RPP38 RPS27L RRM2B RRP12 RUSC2 SALL1 SAMD1 SAMD11 SART1 SCD SDR39U1 SERPINE1 SESN2 SETD3 SH3D19 SHB SHMT2 SLC12A4 SLC1A3 SLC22A23 SLC25A45 SLC2A13 SLC3A2 SLC4A2 SLC5A3 SLC6A6 SLC6A9 SLC7A5 SLC7A6 SLITRK4 SLTM SLX4 SMARCAL1 SMG5 SMG8 SMPD2 SNRPA1 SP6 SPATS2L SPP1 SPRED3 SPRY4 SPSB1 SQLE SQSTM1 SRC SRFBP1 SRRT SSU72 ST3GAL2 ST6GAL1 STAT4 STIP1 SUN2 SUPV3L1 SV2C SYNJ2 SYNM SYNPO SYNPO2L SYT11 SYTL5 TARS1 TBK1 TCOF1 TDRD7 TEAD3 TEP1 TFE3 TFIP11 TFPI2 TGFB1 TGIF1 THBS1 TINAGL1 TJP2 TKT TMCC2 TMEM11 TMEM147 TMEM186 TMEM51 TMEM97 TNFAIP1 TNFRSF10A TNFRSF10B TNFRSF10D TNFRSF1A TNFRSF21 TNNT1 TOP3A TOP3B TOR1B TRAPPC14 TRAPPC8 TRIAP1 TRIB1 TRIM47 TRIM55 TRIP10 TTC13 TUBA4A TUBB2B TYW1B UACA UBASH3B UBE2J2 UBQLN4 UFD1 URB2 USP32 UTP25 UTP6 WDR1 WDR27 WDR55 WDR74 YIF1A ZBTB7B ZC3H15 ZDHHC16 ZDHHC2 ZFAND2B ZFHX2 ZFP28 ZNF202 ZNF34 ZNF460 ZNF462 ZNF490 ZNF524 ZNF576 ZNF597 ZNF668 ZNF768 ZNF787 ZNF814 ZNF816 ZNF845 ZNF888 ZNFX1 ZPR1 ZSCAN22

Column: mmc3.xlsx-ctl_vs_str_down_in_str_txt-GeneName
Caption: genes with a false discovery rate (FDR) below 0.01 (Figure 5A, Tables S1 and **S2**)  Table S2. List of Downregulated Genes upon Stretch Identified by the RNA-Seq Analysis, Related to Figure 5The table represents fold change of gene expression, significance (p value and FDR), and gene description
Genes (987): A2M ABAT ABCA5 ABCA8 ABCB4 ABCC9 ABRAXAS1 ACAA2 ACAD10 ACADS ACOX2 ACSS3 ACTN3 ADAM11 ADAM12 ADAM22 ADAMTS1 ADAMTS7 ADAMTSL1 ADCY1 ADCY3 ADCY7 ADD2 ADGRD1 ADGRL4 ADHFE1 ADSS1 AGO4 AGRN AGT AGTPBP1 AIG1 AKAP7 ALDH2 ALDH5A1 ALDH6A1 ALDH7A1 ALDH9A1 ALG13 AMMECR1 AMOT ANGPT1 ANK2 ANKRD28 ANKRD36C ANLN ANO5 ANP32B APEX1 APP ARHGAP29 ARHGAP33 ARHGEF4 ARL15 ARL5A ARL6IP6 ARL9 ARMH4 ARNT2 ARPIN ARSD ASF1B ASPG ASPM ASTN1 ATAD5 ATP1A3 ATP1B2 ATP6V0E2 ATP9A AUTS2 AVIL B3GALNT1 B3GNT5 BARD1 BARX2 BASP1 BBLN BBOF1 BCAS3 BCHE BCL11A BEX2 BEX3 BEX4 BFSP1 BIRC5 BLM BLMH BMP4 BMP7 BRCA2 BRINP2 BRIP1 BTF3L4 BTG1 BUB1 BUB1B C18orf54 C1R C1RL C1orf226 C2orf69 C5orf24 CA14 CA5B CACNA1D CACNA1H CACNB2 CACNG6 CADPS CALCRL CALM3 CAMK2B CAMKK2 CAPN3 CAT CAVIN2 CCDC102B CCDC122 CCDC14 CCDC169 CCNA2 CCNB1 CCNB1IP1 CCNB2 CCNG1 CCT6B CD109 CD248 CDC20 CDC45 CDC6 CDCA2 CDCA3 CDCA5 CDCA8 CDH13 CDH3 CDH8 CDK1 CDK18 CDKN3 CDON CDT1 CELF2 CELSR1 CENPE CENPF CENPH CENPK CENPP CENPU CEP128 CEP131 CEP15 CEP55 CEP68 CES4A CFAP221 CFAP263 CHAF1A CHAF1B CHMP3 CHRM2 CILK1 CIP2A CIRBP CISH CIT CITED2 CKAP2L CLEC2D CLSPN CLYBL CMTM6 CNIH1 CNKSR2 CNTLN COL11A2 COL14A1 COL18A1 COL1A1 COL22A1 COL23A1 COL27A1 COL2A1 COL3A1 COL4A2 COL4A5 COL4A6 COL6A1 COL6A2 COL6A3 COL7A1 CORIN CORO2B COXFA4 CPEB2 CPEB3 CPNE4 CPNE5 CPS1 CPXM1 CRACD CREB3L4 CRPPA CRYL1 CSAD CSRNP3 CTNNA3 CTNNBIP1 CTPS2 CUL9 CYBA CYP1B1 CYP7B1 D2HGDH DACH1 DCAKD DCLK2 DDN DDX6 DECR1 DELE1 DENND1B DENND6A DEPDC1 DGLUCY DHFR DHRS1 DHRS7 DIPK2A DKK1 DLG2 DLGAP5 DMD DMKN DNHD1 DOCK1 DOCK5 DOK5 DOK6 DPH6 DPYSL4 DRC4 DTD1 DTL DTNB DTWD2 DTX3L DUSP28 DUT DYM DYNC2H1 DYNLT2B E2F7 EBPL ECHDC2 EDA EDIL3 EDN1 EDNRA EEF1AKMT2 EEF2K EFHC2 EFNB3 EGR1 EGR2 EGR3 EHHADH EIF2D EIF4B ELMO1 EMB EMILIN1 EML1 ENG ENOSF1 EPAS1 EPB41L2 EPB41L4B EPHA3 EPHA7 EPHX2 ERAP1 ESCO2 ESPL1 ESRRG ETFB ETFBKMT ETV1 EVL EXO1 EZH2 F10 F8 FAAH2 FAHD2B FAM111B FAM124A FAM161A FAM171A1 FAM20A FAM241A FAM81A FAM89A FANCA FANCD2 FANCI FAT3 FAXDC2 FBLN1 FBN1 FBN2 FBXL17 FBXO40 FECH FER1L6 FGF10 FGF18 FHIP2B FIGN FIGNL2 FITM1 FKBP10 FKBP5 FKBP7 FNDC5 FOXC1 FOXH1 FOXM1 FOXN3 FOXRED2 FRAS1 FREM1 FREM2 FRMD4A FRY FSD2 FSTL1 FZD1 GALNT13 GARNL3 GAS2L3 GCA GCFC2 GDF6 GEN1 GGH GINM1 GINS1 GINS2 GINS4 GJA1 GJA3 GK5 GLB1L GLCE GLI3 GM2A GMDS GNAL GNB4 GNG7 GPC3 GPC6 GPLD1 GPR37 GPRASP2 GRAMD2B GSTA4 GSTK1 GTSE1 GUCY1A2 GXYLT2 H2AZ2 HACD4 HAPLN1 HAUS4 HAUS5 HCFC1R1 HCN1 HCN4 HDAC9 HEBP1 HELLS HERC6 HHATL HID1 HJURP HMCN1 HMGA2 HMGB2 HMGB3 HMGCLL1 HMMR HNRNPA0 HNRNPA1 HOXB1 HS6ST3 HSDL2 ICA1 ICA1L ICAM4 ID1 ID4 IFI16 IFI6 IFIT1 IFITM2 IFITM3 IFT80 IGBP1 IGDCC3 IGF2BP3 IGFBP2 IGFBP5 IGSF11 IGSF3 IKZF4 INIP IQGAP2 IQGAP3 IRF6 IRX2 IRX5 ISL1 ITGA10 ITGA11 ITGA8 KATNBL1 KCNH7 KCNIP2 KCNJ5 KCNQ1 KCNQ5 KCTD12 KDR KIAA0319 KIAA0586 KIAA1217 KIAA1328 KIF11 KIF14 KIF18B KIF20A KIF20B KIF23 KIF24 KIF2C KIF4A KIFC1 KLF8 KLHDC9 KLHL13 KLHL27 KLHL31 KNDC1 KNL1 KNTC1 KREMEN1 KRT19 LAMA4 LAMA5 LAMC1 LANCL1 LARGE1 LBH LCP1 LDB2 LDB3 LDLRAD3 LDOC1 LETMD1 LGALS3BP LIG1 LIMCH1 LIMS1 LIN7A LINGO1 LIX1 LMBRD1 LMO2 LMO4 LMOD1 LMOD3 LMTK1 LOX LRBA LRMDA LRP1 LRP11 LRP3 LRRC14B LRRC17 LRRC20 LRRC24 LRRTM3 LSAMP LSM12 LSMEM2 LSR LTA4H LTBP4 LXN MACROD2 MAD2L1 MAF MAOB MAP2K5 MAP2K6 MAP7 MAPK8IP3 MAPKAPK3 MARCHF11 MARCKS MARCKSL1 MATCAP1 MB MBLAC2 MCCC2 MCF2L MCF2L2 MCM10 MCM2 MCM4 MCM5 MCM6 MDK ME3 MEF2A MEF2C MELK METTL25 MEX3A MEX3D MGAT4C MGMT MIPOL1 MKI67 MLIP MMS22L MOB1B MOXD1 MPPED2 MRC2 MROH1 MSH3 MT-ND4L MT-ND6 MTARC2 MTURN MVP MXRA5 MXRA8 MYADML2 MYBL1 MYBL2 MYCN MYH6 MYO10 MYO15B MYO5B MYO5C MYOM1 MYOM2 MYOZ1 MYPN NAP1L1 NAP1L2 NAP1L3 NASP NAV3 NBAS NCALD NCAPG NCAPG2 NCAPH NDC80 NDFIP1 NDUFB5 NEB NEK2 NEK6 NELL1 NEMP1 NFATC1 NFATC2 NFIA NFIC NHS NID2 NIPAL1 NIPAL2 NIPSNAP1 NIPSNAP2 NKD1 NLGN3 NLGN4X NNT NOP53 NPEPL1 NR3C2 NRBP2 NRCAM NREP NRXN1 NSUN7 NT5DC1 NTM NUBPL NUCKS1 NUDT10 NUDT11 NUDT2 NUDT21 NUF2 NUP210 NUP62CL NUSAP1 NXPH2 OBSCN OGDHL OLA1 OLFML3 OPLAH OSBP2 OTOGL P2RX1 PABPC1 PABPC1L PABPC3 PACSIN1 PAIP2B PALD1 PAN2 PAQR4 PARD3B PARM1 PBK PBLD PBX1 PCARE PCDH18 PCDHAC1 PCDHAC2 PCDHB10 PCDHB11 PCDHB13 PCDHB14 PCDHB16 PCDHB2 PCDHB3 PCLAF PCLO PCNX2 PDE1B PDE3A PDE3B PDE5A PDE6B PDGFD PDGFRB PDK1 PDK2 PDK3 PDLIM5 PFAS PGAM2 PGAP1 PGAP3 PHACTR1 PHF19 PJVK PKIA PKNOX2 PLAG1 PLAT PLCB2 PLCD1 PLCG2 PLCXD3 PLEKHA4 PLK1 PLK4 PLN PLPPR4 PLXDC2 PLXNA4 PMP22 PNPLA4 PNRC1 PODN POLE2 POLQ POLR1E POLR3GL POSTN POU2F1 PPDPF PPFIA2 PPM1L PPP1CC PPP1R1A PPP1R1C PPP2R2B PPP2R3A PPP3R1 PRC1 PRKAR1B PRKCE PRKCH PRKN PROB1 PRPS1 PRR11 PRTFDC1 PSMC3IP PSRC1 PTK2B PTN PTPN18 PTPN6 PTPRD PTPRG PTPRK PTTG1 PURB PXDN PYGM PYROXD2 QKI R3HDM1 RAB13 RAB27A RAB40B RABGAP1L RACGAP1 RAD51 RAD51AP1 RADIL RALGPS1 RANBP17 RAVER2 RBFOX1 RBM3 RBMS3 RC3H1 RFC3 RGS4 RIMBP2 RMI2 RNASEH2A RNASEH2B RNF141 RNF144A RNF144B RNF157 RNF43 RNLS ROBO1 RPA1 RPL11 RPL13A RPL15 RPL22 RPL23 RPL3 RPL31 RPL34 RPL37A RPL39 RPL5 RPS23 RPS29 RPS4X RPS6KA5 RRM1 RRM2 RTKN2 RTN4RL1 RXRG RYR2 SACK1D SAMD4B SAT1 SCAI SCARA3 SCARF2 SCN9A SDK1 SDK2 SEMA3A SEMA3G SEMA5A SEMA5B SERBP1 SERINC2 SERPINB9 SERPINF1 SERPING1 SESTD1 SFPQ SGCA SGO1 SGO2 SGPP2 SH3BGRL SH3BP2 SH3GLB2 SH3RF2 SHCBP1 SIAE SKA3 SKIDA1 SLC16A10 SLC16A14 SLC16A2 SLC16A5 SLC16A7 SLC18B1 SLC1A2 SLC1A4 SLC23A2 SLC25A3 SLC25A40 SLC27A1 SLC27A6 SLC2A4RG SLC30A3 SLC35E3 SLC38A3 SLC44A5 SLC5A12 SLC66A3 SLC8A1 SLIT3 SMAD9 SMC4 SMIM14 SMYD1 SNAP91 SNN SNX29 SNX6 SOBP SOD2 SORCS1 SORCS2 SORCS3 SOX11 SOX5 SPAG16 SPAG5 SPATA13 SPATA20 SPC24 SPCS1 SPEF2 SPHKAP SPMIP4 SPTBN2 SPX SRD5A1 SRGAP3 SSBP2 SSPN SST SSX2IP ST13 STAMBPL1 STAT6 STIL STING1 STMN1 STMP1 STRA6 STRIP2 SUB1 SUCLG2 SULF1 SULT1A1 SULT1C4 SVEP1 SYNE2 SYNE3 TBC1D5 TCEA3 TCF3 TECRL TENM4 TGFB2 TGFBR3 THAP10 THSD7A TIAM1 TICRR TK1 TLE4 TLN2 TMCO4 TMEM106B TMEM121B TMEM131L TMEM14B TMEM163 TMEM176B TMEM18 TMEM182 TMEM65 TMSB15A TMT1A TMT1B TMTC2 TNFSF12 TNNI3K TNS2 TOB2 TOMM20 TOP2A TOX TPD52 TPX2 TRIL TRIM2 TRIM9 TRIP13 TRIQK TROAP TRPC3 TSC2 TSHZ2 TSPAN11 TSPAN9 TSPOAP1 TSTD1 TTC28 TTC39C TTC7B TTK TTLL1 TTLL3 TTYH2 TXLNB TXNDC16 UBE2C UBE2E2 UNC5C UQCC5 VCAN VSTM2L VSTM4 VWA1 VWC2 VWDE WARS2 WDHD1 WDR31 WNK2 WNT2 XIRP2 XRCC2 YPEL1 ZBED3 ZBTB46 ZBTB8A ZC3H6 ZDHHC15 ZFHX3 ZMAT1 ZMAT4 ZNF33B ZNF362 ZNF367 ZNF385B ZNF486 ZNF503 ZNF519 ZNF568 ZNF608 ZNF618 ZNF711 ZNF843 ZRANB3 ZWINT ZXDB
